Paper: PMC10331606
Gene lists read by software from the paper's tables and supplementary files (Rummagene). Names were converted to human gene symbols, whatever the organism studied; row order is not kept.

Column: DataSheet_1.pdf-0-Gene
Caption: target gene expression was normalized to that of the internal control using GAPDH expression. **Supplementary Table 1**  Click here for additional data file
Genes (31): BAX, CACNA1G, CAP2, CDX2, CHGA, COL13A1, COL14A1, CXCL10, GAPDH, GBP1, GBP5, IDO1, IRF7, IRF9, LGR5, LYZ, MUC2, NTRK1, PDGFD, PLCD4, PTGER3, SLC15A1, SLC8A2, SOX9, STAT1, TJP1, TRAF1, TRAF2, TRAF3, VIL1, WARS1
